Gene lists read by software from the paper's tables and supplementary files (Rummagene). Names were converted to human gene symbols, whatever the organism studied; row order is not kept.

Genes (754): GMDS, NRG3, FOXO6, ATP6V1H, SERPINE2, LRRIQ1, GPR137B, ZFR2, ZC3HC1, TBCA, CLSTN2, SLC20A1, CDCA4, RXFP3, SLC44A1, DGLUCY, ULK2, ESX1, PACSIN1, KDM4C, DLG3, STAC, LOC400499, ZNF474, TESPA1, BATF2, C19orf38, DSCAML1, FOXG1, ZNF554, UPF1, LRRC20, PRSS37, ABCC12, SART1, NIM1K, ZBP1, F3, SNU13, SPIN2A, SIGLEC5, ADCY2, PTPRT, RFPL4AL1, REG3A, FOXL2NB, LRRTM1, KRTAP4-6, ACTR3B, TAB1, MACROH2A2, YWHAG, GPR173, MAFB, HDAC4, NAV1, USP12, ZCCHC14, HSF2, UBASH3B, SGTA, SDS, C5orf47, OR56A4, PNMA2, SIAH1, ADAMTSL3, MROH1, EFR3A, EMID1, BZW2, RHOBTB2, THBS2, OTUD7A, PTPRD, WASHC2C, CUL1, SLC15A4, LYSMD2, NEK7, CMTM4, ARHGAP19, NREP, TEC, CDC25C, CPPED1, METTL21A, CRLF2, ATP2B2, SMIM19, GBA1, AOC1, PHLDB2, AGTPBP1, ACTBL2, PSMC2, SH3GL3, OMG, DRC10, ATP8B4, LAIR2, TPTE, NPR2, GSG1L, SORCS2, SHC3, ABCC1, GIGYF1, TGFA, CFAP221, SYTL2, RPRD1B, FAXC, KLF15, ANKS1A, TRAM1, JAKMIP2, MAEA, ALYREF, PAPPA2, EXOC6B, OPN3, STEAP4, SAMD9L, CYB5R4, JADE2, FAM222A, MTDH, PRELID2, ADAMTS20, FAM167A, GPR17, RORB, ALKBH5, INSIG1, MYOD1, POU2AF2, FBLN1, CA5A, TRH, CNGB1, SCNN1B, RXRA, TMEM179, TUBB3, WDR20, CFAP46, GLIPR1, CLIP2, CLIC6, C6, PLAU, WDR33, UST, STAB1, SPMIP2, UBE2L5, MICB, PDZD4, TMEM204, THAP6, KRIT1, TCERG1L, KATNIP, SH2D2A, FGGY, TAAR1, LAMA4, MINDY4B, SYNPO, MYL3, CYB5D2, SLC9D1, POTEA, DCLK3, NRP2, NAPEPLD, ACO1, CARS1, FAM89A, CALN1, HUNK, HTR4, SEL1L2, TMEFF2, MYO1B, PXDN, UXS1, TTC34, IGSF9B, DCP2, FOXN4, KRABD3, KRTAP19-8, CHST8, MSN, NTNG2, CD83, RRP15, CCL2, ZFHX3, FANCA, RET, DTWD1, CCDC112, DDX3X, WNT7B, COL6A6, TBC1D9, ADRB2, SUSD1, AJAP1, BHLHE40, TDRD3, RAB20, CEP72, FBXO7, STK24, CNTN1, MSRA, RANBP9, NEBL, TAFA5, DHRS2, ANO2, AMPD3, ANGPT4, SPINK4, MDFIC, TLL1, NIPA2, SH3PXD2B, HNRNPCL1, COX16, SLC16A6, CCN4, ZNF385B, ABCC9, EIPR1, BRSK2, FABP12, NID1, LYRM4, MYH13, SACK1B, RYK, RBM18, CUX1, ZNF469, RBPJ, FTCDNL1, CTNND2, KCNJ12, TRARG1, FA2H, IGFBP5, TMEM132B, FAM25A, SERGEF, IL31RA, PLAC8, TNFRSF8, CNOT12, ASPRV1, EPSTI1, IGFBP2, TOM1, KIF16B, GRID2, LMCD1, ETAA1, NAXD, NEIL3, AKR1C1, NIFK, ADAM7, MYO16, CHRNB4, SULF2, SLC35F1, SCHIP1, AVPI1, AVL9, WDR70, HPSE2, ABCA13, EIF3H, GPC1, NLRP1, OR5C1, SERPINA6, CDSN, ACAD9, SPRR2E, TUNAR, NET1, TG, NPBWR2, TBC1D3H, ASAH2, DHRS3, ARSB, RASA3, SSC5D, FGFR2, KBTBD12, TIPE3, KCNJ18, SLC13A4, ARL4C, RYR2, CYP1A1, ERGIC1, DRC11, TOX, PLEKHG4B, LHX2, ITM2B, PPP2R2C, NOS1, VRK1, KCNV2, ADAM32, AP1S3, SPRR3, GLI2, DNAAF5, COL27A1, CRYM, ZNF561, AOX1, SMNDC1, MEF2C, EMC4, SYT6, PCDHGC5, TMEM40, NR6A1, ITPKB, AKT3, DYRK1A, TMEM255B, CMKLR1, SCN5A, ADAM12, IKZF1, SORCS3, WNT9A, BRINP2, UBE2V2, ST8SIA6, MLPH, ADCY8, OR6X1, KAZN, ERC2, XKR8, TPO, CDC50A, PLXNA1, IL36B, ZBTB43, SLC8A1, TMPRSS3, PAH, DNAH3, RNF24, OXT, SESTD1, OXSR1, MYO6, CD276, ELFN1, TINF2, GALNT15, CDC5L, FAM181B, DNAH5, P2RY1, SQOR, PLD4, ZNF835, SAMM50, CEACAM18, MAG, CBX6, TENM3, SERPINA12, PHLDB1, FAM171A1, DCLK1, TAS2R1, BCL2, WDR27, DNAJC25, KIT, RCAN1, LRRC30, PAX2, CSF2RA, PHLDB3, SGCG, KRTAP3-1, RGS9, DPPA2, ATP1B3, PLEK, DTD1, PAX5, BFSP1, EEF1A2, CST7, ACKR3, MARCO, CRCP, COL15A1, DNASE1L3, CCDC187, FOXI3, TNMD, MPDZ, SLC2A9, TMPRSS11F, SLC31A2, TULP4, ALPI, AFF3, TP53AIP1, ZPLD1, CCDC185, CYP2C9, NUS1, PTPN3, PSAT1, PKP1, B4GALT2, ACTG1, MAFF, CSTF2T, B3GALNT1, SORBS2, DLK1, LBH, CRADD, ANGPTL4, ACSM6, TTC7B, RAB6B, TTC22, HRNR, TMCC3, SPIN1, MAGEF1, MAP10, FABP3, C7orf57, CNTN3, VCAN, TTLL2, TMIGD1, DUSP10, AGPAT2, RECK, PLA2G4D, PRKAR1B, SMCO1, SCRT2, FSTL4, TBXAS1, ZMAT4, ZNF782, C10orf62, TUBA4B, NNMT, PCDH15, CLEC4F, LMO2, KCTD8, HOMER2, SPINT3, CCKBR, DPYSL3, COLEC12, DNAJC10, PLA2G2D, GRIN2D, TLL2, ADRA2A, MATN1, DMBT1, BRINP1, CEMIP2, SMKR1, TFB1M, CACNG5, PPIP5K2, NMD3, IQSEC1, HECW2, COLEC11, PITX2, IFNLR1, IL15, EFNA5, FLG, PTPRZ1, MUC16, TMPRSS11D, CACNA1A, TRIO, IGFN1, STK33, CD55, MME, SNAP47, PF4V1, MALRD1, MTCL1, ATF3, INIP, ADCK1, TSHZ1, NCAM1, TNF, NKX1-1, ARID1A, OPCML, PIK3R6, ACACB, RAB9A, TP63, RASGEF1C, CACNA1B, KDELR2, ZPBP, DYNC1H1, SLC12A2, ALDH8A1, STON2, MRPL4, KIF21A, CXCR1, CDH22, RCC2, HRH1, FAM170B, SMAD2, DSCAM, SPIN4, MTMR4, QTGAL, HIF1AN, GBX2, UBQLN2, CD207, ZNF750, MTERF1, OR5AN1, XKR7, SCN7A, TMEM38A, NCK2, UBP1, SPATA4, PTHLH, NSG1, LILRB3, CFAP161, TMEM64, MRC1, DRD1, SLC9A1, MAP2, CST6, PRKAG2, SMIM20, SCAPER, HMX3, BRWD3, FAT3, GLYATL1B, DLGAP4, RBM38, COL23A1, ACBD3, ANKRD13C, RUFY4, C14orf132, EPHB1, EDN1, ACP7, SHANK2, COLGALT1, NUAK1, OSMR, DCSTAMP, ADAMTS17, DLX5, MET, HSPB2, SMPX, GRIA1, ZCCHC2, CPA4, RPRD1A, DCHS2, RPUSD4, PANX1, KRT81, HOOK2, MTUS2, MAPK8, MEI4, CLN8, PTPN5, FUT8, STEAP3, HS3ST2, FIP1L1, PACSIN2, ZWINT, MAGEB17, COL21A1, SLC35D4, CFL1, BMP6, STC1, EFCAB6, EI24, STARD3NL, COL6A5, DENND2C, ZDHHC13, RIPK3, MOSPD1, OLIG1, CPSF3, PGPEP1L, ZRANB1, ZBED11, LIMK2, C3orf62, NRG1, SEZ6L, ADRA1D, NHSL3, ANKH, ZBED2, NDNF, RTKN2, TMEM238L, SFTPA2, PTGIS, IRF1, DTNA, ARL4D, MB21D2, LHFPL4, FHL1, ARHGAP30, YIPF2, SPEG, ZNF536, APBA1, COX7B2, ZMYM5, DHX35, RAMACL, CEP76, PLPP4, PRODH2, RBP1, CDYL2, MEF2D, PLEC, KMT5B, PRDM16, LURAP1L, KRT72, SIN3B, DEFA1B, ARID1B, DNAI2, IL24, TENM4, GABRA5, TMEM9, ATP10B, EEPD1, CD247, LATS2, ZNF267, ITGA5, COX10, FRYL, CDH20, GPER1, F7, FXYD5, AUTS2, DGKG, SPRR1B, SNAPIN, DAAM1, PEPD, ROR2, MAOA, NACC2, ZNF521, TPBG, KLHL31, BAG6, ADARB2, ASCC3, AGTR1, DNAJC5B, TPT1, STMN3, CCDC47, WSCD2, INPP4A, NPFFR1, TRABD2A, FBLN7, FEM1B, COL4A4, IL1RAP, PDYN, STMND1, UNC5A, DNER, ZMIZ1, RAD9B, TGM7, TRIM56, PRF1, POLR1D, SPSB4, NR4A1, AGAP1, CA12, BCHE, GPR78, SDHAF3, ARAP3, STK4, MAPKAPK3, NALCN, ARSI, CEP164, ST6GALNAC5, ZNRF4, GPN2, TRAPPC10
Column: mmc4.xlsx-2D_HC_open_TMM_FC_2_p_0_05-Gene_symbol

Genes (286): PDXDC1, CABCOCO1, RETREG1, HNF1B, PRDM1, ARSB, SPINK5, RNASE6, TUBGCP3, CNP, ANXA13, DSG4, MANEA, ACSM1, GSS, TRERF1, RASL10B, THSD4, ADGRG7, SULT1C3, NWD2, DAAM1, MRPS6, PRUNE2, PRELID2, PIBF1, GEM, SOD3, C11orf97, BTG1, ADORA2B, MED24, RIPPLY1, ZNRF1, TTC13, G6PC1, ARHGAP35, SOCS7, NKIRAS1, C10orf90, AHR, C2CD4B, PPIAP60, AUTS2, PRKG1, PCSK5, NFE2L3, SLC16A4, RPS4X, CAMK2D, SPRED2, TMSB4X, EFL1, RPRD1B, SORBS1, PACSIN2, NELL1, PLA2G4A, TGFBR2, HADHB, MACF1, GIMAP4, C6orf15, TNMD, VTCN1, RALA, CCDC12, EXOC6B, IL33, OLFM4, SOX12, MYOF, BTNL3, ADAMTSL1, MAOB, AGR2, WBP4, VRK1, TSPAN2, ABCD3, KRABD1, TARDBP, MAL2, CHIC1, CORO2A, MAP3K5, NUP210, F2, MS4A8, ANXA1, EEF2, SLC6A11, PDCL2, FCRL2, ASXL2, SYTL2, FCAMR, RXFP4, SLC52A1, SLC30A10, BMAL1, ENC1, ACTR10, IL20RA, ALOX5, B3GNT7, ARID5B, CRY1, MNS1, AKAP11, TMEM154, ABCG2, SCOC, YIPF1, DAPK1, PLEKHH1, STK39, PAX7, CACNA1A, ALKBH1, RBM20, WASHC5, CNST, PIGR, CLDN2, PAM, CGAS, ZNF507, ACER3, C2orf72, MLEC, PKP2, SUCLA2, AREG, MPEG1, TOX2, EPHX2, TAB3, SHLD1, OR9Q2, STXBP6, ACOX2, DACH1, LDAH, PSD3, TOR1AIP2, PTBP3, LIPC, ZDHHC9, UTP20, RAE1, HNRNPH3, ELF4, IRS1, SH3BP4, CCDC175, KLF5, PRLR, TBC1D19, NADK2, DGKK, BECN1, IL17RE, SCNN1B, LTBP2, XPO4, FRRS1L, CEMIP2, AAK1, MLIP, CLNK, DAPK2, TMEM141, PRMT2IP, AFF1, CALB2, SMOC2, PFKFB2, ST18, GOT1, RASSF6, TTC1, ZBTB38, PPWD1, DTHD1, ARL4AP5, SLC25A17, NET1, DCAF8L2, TCF12, ATP12A, NTRK2, C3orf85, FRYL, BRME1, RAPGEF5, LGSN, FRMD4B, IFFO2, VIT, PGAP1, SPDYC, NEDD4L, CDH19, ARSD, RETNLB, THSD7A, MALRD1, C9orf152, INPP4B, MAOA, CCL20, MED13, C1orf105, STARD13, NLN, UGT1A6, BMP3, BLNK, GUCY2C, PRXL2C, SIRPB2, FNIP2, SDC4, TMEM139, CA9, PLTP, GPA33, SIDT2, RAB11FIP5, SPMIP10, KLK1, CHRM3, ZBTB43, CA12, ST6GALNAC1, S100A10, CIROZ, UBE2V2, NR0B2, WASL, LCLAT1, SOBP, ETV6, AOAH, SPTSSA, PPIAP40, GADL1, AKAP7, CRPPA, IRAG1, DRD1, MPZL3, ANXA5, NME7, SLC6A20, DGKD, TCHP, GDF15, DMD, EPB41L5, DUSP8, SOHLH1, IL1B, PAPSS2, GNAQ, REXO5, SLC28A2, TGFBR3, XK, PRKAB1, ANXA10, RAVER2, ZNF608, TWSG1, BBS5, MAPK6, SSBP3, SLC38A9, TAPT1, PHGDH, CEACAM8, BTBD3, RHOH, RNF128, SMURF2
Column: mmc4.xlsx-2D_HC_close_TMM_FC_0_5_p_0_05-Gene_symbol

Paper: PMC10910304 (part 3 of 3)
